Paper: PMC8416414
Gene lists read by software from the paper's tables and supplementary files (Rummagene). Names were converted to human gene symbols, whatever the organism studied; row order is not kept.

Column: Table_7.XLSX-Table6-Genes
Caption: performed GO and KEGG functional annotation of differential genes using functional enrichment analysis tool (**Supplementary Tables 7**)  Click here for additional data file
Genes (6): FRY NEBL RSF1 SGMS1 TRIP11 ZNF184

Column: Table_5.XLSX-Table4-gene1
Caption: ≤ 0.01, a total of 67 pairs of significantly correlated interaction factors were obtained (**Supplementary Table 5**)  Click here for additional data file
Genes (21): AKAP9 BCHE DCAF1 FAM180A FRY KIF18B MPDZ NUP153 PDGFRA PLEKHB2 PTPRB RBM12 RSF1 SHE TRIP11 TTBK1 TTLL4 TTN ZBTB4 ZNF184 ZNF594

Column: Table_5.XLSX-Table4-gene2
Caption: ≤ 0.01, a total of 67 pairs of significantly correlated interaction factors were obtained (**Supplementary Table 5**)  Click here for additional data file
Genes (20): DCAF1 DEPDC1B DHX16 FAM180A FRY GABBR1 KIF18B MPDZ NUP153 PDGFRA RBM12 RSF1 SHE TRIP11 TTN TUT7 USP24 WWC3 ZBTB4 ZNF594

Column: Table_4.XLSX-Table2-factor
Caption: The corresponding p-value and Hazard Ratio values of these 5 genes are shown in **Supplementary Table 4**  Click here for additional data file
Genes (5): FAM180A NEBL PDGFRA WDR91 ZBTB4

Column: Table_6.XLSX-Table5-gene
Caption: significant differential expression among the 36 m6A-related genes using one-way ANOVA (p ≤ 0.05; **Supplementary Table 6**)  Click here for additional data file
Genes (9): BCHE FRY MPDZ NEBL RSF1 SGMS1 SUCNR1 TRIP11 ZNF184
